Gene lists read by software from the paper's tables and supplementary files (Rummagene). Names were converted to human gene symbols, whatever the organism studied; row order is not kept.

Genes (12): SHISAL1, RGS4, CRIP1, NKD2, NPTX1, RGS11, BMF, TIPARP, MAPK13, TBXAS1, CYP1B1, NQO1
Column: 1743-8977-9-1-S2.XLSX-Karvina_10-Symbol

Genes (69): STK32B, STX3, AKR1B1, AGT, KCNF1, SQOR, RGS11, ANTXR1, POPDC3, HTATIP2, TIMP4, GPR68, DUSP3, SERPINB1, RGS4, PHYH, SLC16A6, BMF, HTR2B, GPX3, VWCE, ABCC3, C14orf93, RAB38, LGR6, TXNIP, CTNS, TBXAS1, SLC16A4, MAPK13, MMP3, LYL1, OXCT2, PIR, CABYR, FOXQ1, NKD2, ABCC4, TIPARP, NEK11, LIF, GABARAPL1, EEPD1, ADGRG1, CRIP1, CD9, BMP2, MMP10, TALDO1, HVCN1, GALNT16, NPTX1, ANKRD37, HSD17B14, SHISAL1, VEGFB, VWF, MGST1, RENBP, BEX4, OSGIN1, HAGHL, GREM1, PTGS2, CYP1B1, TMEM119, TNFRSF11B, DGCR8, NQO1
Column: 1743-8977-9-1-S2.XLSX-Karvina_30-Symbol

Genes (758): ALOX5AP, NTAQ1, DHX32, PER3, DCTPP1, ACOX3, ZBTB46, DGCR8, RCAN1, OSGIN1, SRXN1, SPTAN1, ADORA2B, TRAF3IP2, TAF9B, CAMKMT, ARSG, NEK6, FMO4, CLDN23, CLCN7, EIF2S2, RHBDF1, CNOT1, DLL1, ENTREP3, LEPR, RNF121, SGCD, EPB41L2, TRIM37, GCLM, SYNJ2, PLAAT4, RNF10, CCDC68, RIPOR2, HVCN1, STC1, CPZ, CDCP1, ARL3, CXCL8, CLN3, SACK1D, AKR1C2, SOX8, TIMM23, MCEE, PAQR5, LRRFIP2, IKBKE, ACTA2, TMEM38B, ATP6V0A1, CISD1, NDC80, PIGL, TSPYL2, GINS3, OLFML3, TUBA1C, PRPS2, RBM14, TUBA1A, SQOR, PDIA5, DENND1A, GBF1, RRAGC, CEBPB, ATP6V1B2, GK, AGT, AKR1B1, GINS2, TYSND1, PANK1, NCEH1, NPTX1, MTUS1, CLN8, HEBP1, WNT2, PODN, REV3L, SETMAR, TMEM97, TSPAN9, ETS2, WDR12, LYL1, RNF149, NCDN, BCAR3, DIRAS3, ZNF746, NQO1, GDF15, FOXRED2, RCBTB1, ZFP91, DCAF5, NES, RBBP8, UACA, FAM219B, CYGB, NTN1, ARMCX2, ELMOD2, LDHA, IFI44, WFDC3, OXA1L, NTNG1, UQCR10, GLA, NR1H2, CRMP1, ATP6V1A, DYNLL1, SVIL, SRSF8, GABARAPL1, CDCA8, GPR68, MARS2, GID4, STK24, TJP1, QSOX2, CTSL, BBS7, SDC4, FMO3, NAP1L5, TBC1D16, FBXL5, ACAT1, AMOT, MRPS33, PHF11, HTATIP2, PTGR1, PYCR1, GLB1, KCNF1, DNAJA3, ARL16, ALAS1, MGST1, GLMP, HEY1, TUBB2A, LONRF1, UTP25, TUBA1B, CLDN14, TNFAIP2, STING1, ITGB1BP1, ZNF142, CTNS, NPM3, IFI35, PTPRE, SLC26A11, ETV4, SEMA4B, COL13A1, SAMD9, VPS8, TAX1BP3, TIPARP, STK32B, TBC1D8, UBE2C, POPDC3, CRABP2, PIN4, ZNF74, LARGE1, DEPTOR, GALT, MMP1, LURAP1L, LAMP1, PGK1, EEPD1, HEXB, RPL28, ZNF512, SON, KATNAL2, DDIAS, CTC1, PRKCD, BOD1, SIPA1L2, ACAT2, DIXDC1, CABLES1, DUS3L, APOM, PSMD9, SSR2, NAMPT, KLF9, CYP27A1, LZTS2, ALG14, ADO, FKBP11, SAMD4A, RGCC, CSTF3, CYCS, DUSP3, PPIC, BCL11A, OGA, SOCS2, GLRB, ACOX2, GREM1, HEATR1, SNX21, TALDO1, ZNF581, DNAJC12, TNFRSF11B, MR1, TMBIM1, SBF1, CD55, SOX15, TBC1D8B, DHX29, SNX25, RND3, CCND2, AP3M2, LRRC49, ID1, NKD2, ATP5PF, MMAB, KDELR3, WDSUB1, EWSR1, D2HGDH, PGAP4, CDCA3, SDF2L1, MAN2A2, PEPD, PLPP2, TAC3, C22orf39, PLEKHO1, RBM4, TMTC1, CENPM, SNX8, POLR2L, EPM2AIP1, IGF2R, DIAPH3, CDO1, PPARG, HINFP, MPC2, RENBP, SRSF3, HSD11B1, CD83, KAT2A, SPRY2, DPP7, P2RX4, SHISAL1, CDKN1B, TNK2, AURKB, TUBB6, VEGFB, INO80B, MT1A, TUBA3D, H4C14, NUDT1, CCNA2, FBXO6, KIF20A, SQSTM1, CRIP1, CYFIP2, ZMYND8, LEF1, VAT1, HERC5, LEMD2, CDC14B, USP36, ARL4C, SH2D5, PDPN, HTR2B, MASTL, BRI3, ITFG2, SLC25A13, POLE2, TCIM, TMTC2, SDHA, GPC4, ZNF277, IFT57, TAF6L, KCNS3, DDIT4L, LXN, MANBA, PNCK, LSM3, GLT8D2, PLAU, GALNT16, TFPI2, CCDC28B, CDKL3, RAPGEF6, CNIH3, ZNF519, TPST2, CABYR, CDK5RAP2, RRP12, PDLIM3, PDCD6IP, SLC25A40, OXCT2, ACAD11, CPEB1, PHF14, ITGA10, PLIN2, TCTA, NOB1, SMTN, ARMH3, CSNK2A2, DHX37, LIF, FAR1, TPX2, STAT1, TNFRSF21, MCUB, TXNIP, RAPGEF1, CYB5D1, MRM3, ABCB9, NDC1, SLC16A4, TSHZ1, SNX30, ADGRG1, SERPINA3, GEM, UAP1L1, SLC25A20, EFR3A, IL27RA, PSME3, UBE2D2, ZRANB1, MCM10, FBXO32, MOSMO, HSPBAP1, HNRNPA2B1, HPCAL1, MB21D2, CIART, PTGS2, HGS, SLC8B1, CEND1, NHSL3, ELOB, RMC1, ATIC, NPC1, OXR1, UHRF1, ARHGEF28, TMEM45A, ALYREF, SLC31A2, KDSR, FLVCR2, BCL2, PDGFRL, SNCA, PDLIM4, ZNF598, RAB3IL1, TUBB2B, ADORA1, RTN3, ZFP36, TMX4, TMEM156, CREG1, HK2, TPMT, CNIH2, TMEM14B, ATP6V1C1, SMARCA2, FBN1, EMP1, GSR, RAMP1, CALB2, LPIN2, GOLPH3L, RNF31, INPP1, GRAMD2B, SRI, DCTN3, B3GLCT, ZNF789, ANXA6, TESK1, LSP1, CD9, KNSTRN, APCDD1L, CDKN2A, NEU1, ARRB1, MX2, HS1BP3, CACNA1H, CDC42EP2, TOP1MT, HSPH1, NFATC4, GPR137B, MIX23, POLQ, IRAK1, OSBPL1A, PRELID3A, SERPINB1, MAGED1, IL4R, DGUOK, UBL5, PGM5, AFG3L2, KIF4A, HSD17B14, BAALC, EXOG, MAPK13, PHYH, PLPPR4, CYP1B1, ZNF25, GALNT18, TTC39C, PAG1, JAG2, CDC25B, DMAP1, SLC25A28, RBP1, OLR1, HSPA5, MIDEAS, KIF2C, PIAS2, FLNB, APCDD1, PCBP4, ABCA1, IL11, PLEKHA2, FLCN, MMP3, PITX1, DNAJA4, PRR16, LMOD1, TANK, SERP2, BCCIP, CENPW, STC2, TXNRD1, EPHA4, SMIM29, TIMM21, EHHADH, NOA1, TMPO, CITED4, MTSS1, DOCK11, RASL11B, FAM43A, BMF, EXOC3, HABP4, DIMT1, AKR1C4, HPS3, KCNE5, NME1, KITLG, TUBB3, AK5, RBFOX2, BTBD6, ATP6V1G2, TXN, METRNL, ANTXR1, PLEKHM2, ZNF605, FOXQ1, RMI1, PRXL2C, TIMP3, NPR2, PXMP2, PGBD5, RIDA, PITPNC1, EIF1, ACSL1, STX3, ZMYM4, CDR2L, SRPX, SLC16A14, PUS1, CEP89, E2F5, PHKA1, KBTBD11, PPIL1, ARL4A, PIMREG, VASN, MLPH, COL1A1, RGS20, IER3, FBLN5, EIF2A, C14orf93, BABAM2, CYB5B, FAM13B, LRWD1, CEP55, HNMT, HPS1, TOM1, TMEM147, RFNG, IL18BP, RUFY1, RHBDF2, PGD, TMEM263, RPUSD4, PWWP2A, FBXW5, TRA2B, GPX3, ITGB5, SPATA7, KEAP1, GSTO1, MSI2, EHBP1, ZMIZ1, MTERF3, FAXDC2, DPY19L2, RIPOR3, POP5, CHMP4B, ARHGDIB, TUBB, DNAJC19, STAT5A, FAM50A, BIN1, HAGHL, ZCCHC14, LRRC2, COASY, PAXX, GTF3C6, PACSIN2, LRRC58, GPER1, SLC10A7, RHOJ, PRC1, SSBP3, TOLLIP, TOP2A, ID2, PKNOX2, PDLIM1, TTLL4, SOD2, NR1D2, SPNS1, HSPA1A, TLCD1, CHURC1, DPYSL2, NBPF3, ANKRD10, SULF1, MEF2A, SYT1, PAICS, PNMA3, CHCHD6, MAFG, MGARP, CPA4, KYNU, PDCD4, OCIAD2, MMP10, TMEM130, LAMA1, YWHAB, HOXB3, SLFN11, NOAZFP, TMEM158, NDUFAF7, CCDC80, MYLIP, EPHB3, DPF3, TKT, DGLUCY, ABHD6, TFB1M, CHKA, PIR, SLC16A2, GTPBP6, ALDH18A1, ARHGAP22, COMMD7, EXTL3, PANX2, KAZALD1, ABCC3, TCEANC2, SRSF2, SLC6A15, CCNB2, SNRPA1, ENPP2, SLC6A8, SLC7A11, WDR19, WARS1, SLC26A6, TMEM192, TRIB1, FAM20C, SH2B3, MED8, MAD2L1, PARP2, SLC7A2, PCDH7, GTF2IRD1, ATP1B3, OSGIN2, ENO2, IRS2, GFOD1, BCL9, ADAM17, TFPI, GBGT1, ID3, BRAT1, CSRP1, PAPPA, VWCE, GNPDA1, CDKN1A, TBXAS1, PSMB9, TESK2, AQP11, SH3D19, MYO6, MN1, SLC16A6, RDH5, DNAI2, ABCC4, PWWP2B, ARAP3, SP110, BCL7C, SERPINB2, UGP2, SLC33A2, ELOVL6, DUSP5, RSU1, RHOT1, SRA1, PACS2, GPNMB, GBP2, SHC3, PSEN2, EIF4A2, TCF12, DKK1, VWF, PCNX1, BMP2, KIF11, ITPR3, ITGA2, HES4, AKR1B10, INVS, AURKA, APAF1, FUBP1, ABR, CDK5R1
Column: 1743-8977-9-1-S2.XLSX-Karvina_60-Symbol

Genes (20): ABCC4, NPTX1, CRIP1, RGS4, CYP1B1, STAT1, HSD17B14, NQO1, LGR6, BMF, TBXAS1, TIPARP, RGS11, BMP2, HVCN1, OXCT2, RENBP, STK32B, SHISAL1, NKD2
Column: 1743-8977-9-1-S2.XLSX-Trebon_10-Symbol

Genes (432): BIRC5, METRNL, GNB4, CSRP1, RGS20, YWHAB, TXNIP, UHRF1, SHROOM2, SLC25A12, OXCT2, H2BC21, FAIM2, DHRSX, ABCC3, MT1X, SKP2, RRAGC, ENO2, USP36, PIR, NRP1, GSTO1, NAGPA, APCDD1, BOD1, ANKRD9, ITPR3, LRRN3, RAB26, BCLAF1, SAMD9, INSIG1, ABHD6, SLC24A1, GBA1, ZRANB2, SLC2A12, ABL2, CORO7, PLIN2, RMI1, PPIL1, ENTREP3, TTLL4, CIART, LAMA1, ALDH1A1, DPP7, PRELID3A, SOD2, GLMP, AGT, SEPSECS, PGK1, B3GLCT, BMP2, MLPH, DEPTOR, ACTA2, CRYAB, AKR1C4, SLC7A2, HINFP, THRA, DENND1A, NMT2, DGCR8, PODN, STC2, VEGFB, KAZALD1, HSPA1L, MT1A, HES4, GALNT16, ATP1B3, SIRT5, KIF20A, AKR1B1, HSPBAP1, KCNS3, OLR1, POLE2, RAPGEF1, C14orf93, STAT5A, IRS2, RARRES1, ADGRG1, CALD1, SLFN11, HVCN1, NDUFAF7, GPNMB, MTSS1, CCDC80, NEU1, PHYH, MGST1, JAG2, KEAP1, BATF3, ID1, CRIP1, ZKSCAN3, ATP6V1G2, FMO2, SQSTM1, SLC16A6, KLHL21, ZNF581, VPS18, SAMD4A, DNAJC12, SSBP3, LMAN2L, IER3, EPHA4, TUBB2A, PNCK, PSME3, IFT172, PGD, SP110, MRPL34, RRP12, NKD2, FAM114A2, WARS1, FLNB, PDE5A, PORCN, STX4, DUSP3, TYSND1, PTGS2, TALDO1, BIN1, CACHD1, CTC1, TIPARP, HNRNPH3, SRXN1, TRIM55, HMOX1, SMTN, CDC25B, LXN, NPTX1, ARHGEF28, CEBPB, PPP1R15A, DGUOK, HPS1, ZNF746, HTR2B, COL11A1, COL4A6, ZC3H4, SERTAD4, PPP2R3B, RSU1, SLC16A14, MGAT2, SNX8, AKR1B10, TIMP3, KCNF1, SLC26A6, ATP5MC3, PLEKHM2, RHOJ, RAB3IL1, APH1B, ACOX2, KAT2A, ABCC4, GSR, MCOLN1, SNCA, GAS7, ZMYM4, COL3A1, BACH2, PDCD4, KAT8, VAT1, MMP1, SLC67A1, IL18BP, EWSR1, CHURC1, MOSMO, ANTXR1, SLC16A4, STK32B, FGF5, GPER1, DPY19L2, FKBP7, WNT2, EHHADH, FBXO3, RENBP, MEF2A, IKBIP, ILRUN, BUB1, NECAB3, PGBD5, SLC2A1, KDSR, GK, RETREG2, PELI3, FBXL5, SULF2, MAPK13, HDAC3, HS1BP3, BNC2, STX3, PDGFRL, MB21D2, GET4, PRXL2C, MTUS1, TBC1D16, TSHZ1, CD9, CLDN14, GABARAPL1, HAGHL, GREM1, TRAF3IP2, FOXQ1, PLEKHO1, DIAPH3, CYSTM1, PLPP2, MCUB, KLHL17, PCDH7, CDO1, GTPBP6, HNRNPA1, MMP10, GNPDA1, TCIRG1, LDHA, APAF1, LRRFIP2, TMEM147, ATP6V1F, SLC25A25, NHSL3, PIP4P1, ARL4C, SRI, CEP89, GPR68, KIF11, SQOR, HNMT, WHR1, COA6, MGARP, HK2, LRRC8D, MANBA, OSGIN1, AK5, KLF12, PWWP2B, HSD11B1, PTGR1, CHCHD7, STAT1, SMIM29, CEND1, P2RX4, TXNRD1, ARRB1, IL4R, CAVIN2, CDCA3, TBXAS1, RO60, TTC39C, PSEN2, PRMT6, TUBA1A, CNOT1, ARHGDIB, NOAZFP, GDF15, RASL11B, SLC6A8, FBXO32, SHISAL1, DLL1, ADAM17, RRAD, ZNF207, IFI44, PSMD9, SLC6A15, NQO1, MMP3, VWCE, EPM2AIP1, EGLN2, GLT8D2, LGR6, PIGL, TMTC2, TRA2B, CTNS, ANKS1A, NTNG1, CD55, ESPNL, AK2, BHLHE40, SLC66A3, BRI3, ZNF524, FMO3, PPARG, SLC16A2, VWF, ERRFI1, ZSCAN2, EEPD1, SIPA1L2, PRKCD, CACNA1C, SLC5A6, DCAF11, LYL1, SERP2, TUSC1, TOP1MT, TXN, NUSAP1, OXA1L, ZMYND8, KCNK2, TAF6L, HACD3, USF1, CLDN23, NDE1, HSD17B14, FAR1, ZNF598, LIF, OSCP1, SULF1, ITGB5, DIRAS3, AMDHD2, RNASEL, THOC2, GBP2, SH2D5, CLCN7, AQP11, TOM1, MAFG, EXOG, STAU2, LSP1, REV3L, COL13A1, CCNB2, CALML4, TMEM38B, MRPL35, TBC1D8, INPP4B, PARP1, KCTD12, KBTBD11, POPDC3, SHC4, TUBB6, NAMPT, OCIAD2, SYT1, USF2, UTP25, CDK5RAP2, FLCN, UAP1L1, MT1G, ENPP2, HEXB, ATP6V0B, PLAAT4, SERPINA3, MT2A, SACK1D, BMF, MIDEAS, FBN1, CTSL, TKT, COL1A1, CALB2, SLC25A38, NCEH1, RIPOR2, SLC7A11, LZTS1, NCAM2, GLA, HABP4, CLN3, PPP2R2B, CDH11, CSTB, CYP1B1, MMP14, CPEB1, CDC50A, SLC31A2, ABCC5, SMIM8, ATP6V1B1, AMOT
Column: 1743-8977-9-1-S2.XLSX-Trebon_30-Symbol

Genes (1449): TUBA1C, CRNKL1, ZXDC, AQP11, HSD17B14, LMNB2, ELF2, DYNC1LI2, PDGFRL, SULF2, EWSR1, HEATR1, CALD1, TNFSF4, RUFY1, NHSL3, ZDHHC14, POLE2, SQLE, SPTAN1, SHISA3, AEN, DENND1A, ANKRD36B, GREM1, DGUOK, GTPBP6, OSTM1, SLC15A4, SH3YL1, GBE1, SMARCAD1, NNAT, TBC1D3B, XKR8, SKIC8, TNFAIP1, AKR1B10, ARL2BP, MLPH, TRAK2, ANXA6, EXOSC5, SNCA, PSME3IP1, OSGIN1, CDC25B, PPP2R3B, ATPSCKMT, INPP1, ZNF593, LOXL1, ZNF232, RMC1, TMEM204, CCDC50, ZNF143, FARP1, NDUFAF7, TNS1, CYP1B1, RASL11B, PDCD4, FZD9, MMP14, ZNF438, UAP1L1, PAICS, APOL2, PELI3, CDK5RAP3, SUB1, USP30, RBM25, RNF31, CCDC86, LHFPL2, PFKP, SYF2, WIPI1, RND2, THAP11, FKBP4, DNAJC12, SHANK3, PITPNM1, DDIT4L, PIP4P1, TSLIG2, FAM174C, CORO7, INPP4B, SLC66A3, COL1A2, VRK2, CPA4, ARL3, DUSP14, TMEM38B, NES, GJA3, C18orf54, TNK2, KAT2A, SLC35G2, PGD, CDK20, SLC4A7, CSAD, MED20, RBM28, ARHGDIB, ALG14, SNIP1, CLIP4, TMEM62, PHF11, MRM3, EHBP1, YWHAB, MT1E, ZC3H14, SRP54, SMIM29, KLF11, CDH4, GSR, SRSF3, MED8, KCNF1, SVIL, MT1G, MCRIP2, PGM2L1, TBC1D15, FZD4, VWF, NAV2, INIP, PIK3IP1, RABGGTB, FNTB, DNASE2, SERPINB1, CCDC146, SRSF8, PRXL2C, ARIH1, IKBIP, ZNF407, PRR7, ZMYM4, POMZP3, CDKL3, AGT, BTN2A2, ARPC1A, EIF2B4, C1orf198, LUZP1, SEH1L, RB1CC1, SLC25A20, CAD, AMFR, ITPR3, FKBP14, NASP, SEC24D, SRRT, TCIM, HSPA1B, SETMAR, DIMT1, TRIM6, PLEKHA2, E2F7, SRSF7, N4BP2L2, SMTN, RBBP8, ADAM15, QSOX2, COL14A1, RAB29, DDRGK1, AFAP1, ANO10, IL27RA, ALDH1A1, SPIRE1, MSRB1, HERC3, UBQLN4, AKAP8L, C1QTNF1, RAD51AP1, SRSF2, TPRG1L, DDX10, SRI, LRRC42, CCND3, AK2, PHF1, DBNL, ARSG, EXOSC4, NME7, DGAT1, BNC2, SLX1A, CHEK2, PDE5A, PITPNC1, POPDC3, RRAGC, NCEH1, ADORA2B, HNRNPU, DHX30, WDR12, FBN1, RAB1A, CEP89, CDK5RAP2, ODF2, TKT, ERAP2, AFG3L2, PLAAT4, HTR2B, SLC30A5, NOAZFP, KEAP1, CALCOCO2, ULK3, SAAL1, SRPX, PIM3, WWC1, LRRC17, TESK1, PKP4, PPP1CB, TMEM156, SLC25A38, MLST8, RMND1, SNPH, LZTS2, JADE3, NLRX1, FUBP1, PGAM4, RGMA, PAIP2, HNRNPA2B1, HNRNPA1, HACD1, UQCR10, NAT1, SH2D5, RNF126, MTERF1, MAFG, ZP3, FAM13B, IFIT2, GBGT1, BAIAP2L1, RAB40B, PSME3, PPP3CC, PCNX1, STK24, CCNB1IP1, PDLIM1, BFAR, ERO1A, ALDH18A1, LEF1, MCUR1, ZMYND19, ATP2C1, ATG9A, GATAD1, TRMT61A, ITGB1BP1, TIMELESS, ATG4A, MSANTD3, POLR2L, PNCK, TAF6L, ZMYM2, NELFB, LEPR, TTC23, ZMIZ1, NEDD9, PAG1, KIFC2, CPNE1, PRRG1, CSTB, DUT, ABR, CALB2, DCTN3, ZSWIM3, DAGLB, CNOT1, IL4R, SLC2A1, PELI2, NCAM2, MEX3D, STRIP1, TFB1M, FAM91A1, DCUN1D3, TIPARP, CIPC, NET1, RAB38, TCIRG1, GLRB, ID1, PPHLN1, MRPS2, SERP2, PBRM1, ANP32B, ATXN2L, DTNBP1, HACD3, CLDN14, SMIM8, DHX37, AASS, MIDEAS, MRPL47, DIRAS3, SLC6A8, STX4, WFDC3, TALDO1, GYPC, TUBB4B, ATL2, WBP2, DPAGT1, KLC1, UBE2C, PSEN2, APAF1, MAPK13, CYB5D1, MED4, MXD4, ENO2, RGCC, RAB11A, THEM4, ATP6V1B2, CMTM8, EGFR, IFT57, MTSS1, ZNF205, TUBB2A, LANCL1, NBPF10, VWCE, STAT1, LONRF1, ELOVL6, CXCL16, HNRNPM, STOML2, SDC4, EDNRB, ID2, ARHGAP23, CRLF3, MAP3K20, FBXO17, NDC80, RMI1, CD68, ATP6V1G2, TEF, MANSC1, GRAMD1A, ZNF274, FMC1, ID3, RAMP1, EIF2S2, STBD1, TMEM50B, ZNF25, SCRIB, HINFP, CEP55, ABCC5, CD47, ZMYND8, CREG1, SAC3D1, AMDHD2, KYNU, EID1, INF2, TNFAIP2, SMARCA2, DGKQ, PLIN2, TXN, PLEKHA4, ADRB2, PARVA, GLA, LAMA1, ZWILCH, IL18BP, MGST1, DPYSL2, BEX2, TRPT1, MCM6, SPIRE2, F10, DGLUCY, TNFRSF11B, SLCO3A1, DPP7, FOXF2, DTWD1, RDH14, ACVRL1, SLFN11, ARID5B, MUS81, HGS, CHCHD7, MSRB3, PAFAH1B1, SHROOM2, MMP1, UTP25, PRCC, FERRY3, DOCK6, ST3GAL3, CYFIP2, TUSC1, CLK3, IFI35, SRGN, PRC1, SQOR, DKK1, CALM1, ARHGAP24, FHOD3, ATP6V1C1, ARL4C, B4GALT3, RSU1, CDKN1A, KLHL21, NPR2, TFDP1, PIAS2, MORF4L2, MSI2, SLC43A3, ATF3, GLT8D2, VEGFB, CDK6, MPHOSPH9, RETREG2, MRPL34, FMO2, FBXO4, LGR6, PIN4, ABCC3, SFXN5, SLTM, CSTF3, DCAF5, BMF, LYL1, ARHGEF28, KIFC1, NKD2, PRICKLE1, NME1, UBIAD1, TM7SF2, PPP2R2B, PREPL, UPP1, UQCRC1, ENSA, UHRF1, TAF1A, LAMP2, TBC1D3G, CHN1, RNF149, HPCAL1, THOC6, TMEM147, EIF1, DNAJA3, EPHA4, SKP2, DNAJC15, SLC33A2, FOXRED2, GRK6, GPR137B, HPS4, SLC16A2, PTGS2, ENPP2, CCDC68, ABHD6, SBF1, DIAPH3, MMAB, LRRFIP2, NFE2L3, CSNK2A1, ELMOD2, EIF4A2, FKBP1A, SEMA4B, SIPA1L2, NAP1L5, EVA1A, COASY, TTC39C, RBFOX2, NQO1, RPUSD3, MTUS1, TMTC1, ACSL3, PPP2CA, PKNOX2, DLGAP5, PWWP2A, SGCD, SCO1, UBL5, D2HGDH, LIMS1, FKBP11, OGFOD1, SLC16A6, GPX3, SOD2, CEND1, RNASEL, TICAM2, DGCR8, EPM2AIP1, SERPINA3, DNAJA1, CHPT1, IRS2, FBXW4, EXTL2, GFM1, PIMREG, FAM131A, MIX23, ALDH3B1, TBXAS1, STC1, ABCB6, POLR1C, PGK1, ZNF598, AHCYL2, DHCR24, HTATIP2, KAZALD1, ANTXR1, FANCE, SNX29, RAPGEF4, C6orf136, FAIM2, LANCL2, RRP12, PLEKHO1, CSNK2A2, SPIN4, IFFO1, CEP104, DHRSX, MCM10, TOP2B, TRA2A, RRP9, TNFRSF21, PMP22, SLC35A2, TRIB3, TUBA1A, CNIH2, AVPI1, DHX29, LMCD1, NMT2, ABCF2, GEM, PLS3, FAM117B, AXIN1, MT1A, RIPOR2, SDCBP, CD248, SMAD3, BIVM, RAB23, TRIM47, EEF2KMT, EDC3, DHPS, CHKB, ALYREF, SLCO2A1, FBN2, CNBP, KHNYN, TFPI, MARS2, SNAPC3, DDIT3, RNF19B, ADAM17, WNT2, TMEM45A, SRSF6, PALS1, ADO, OPTN, RTN3, FBXW5, TBC1D2, BTN3A1, RPL28, HABP4, IFRD2, ALAD, NUDT21, NEU1, POC5, YJU2B, CDK5R1, MCEE, RAD54B, DNAL4, POMT2, ST6GAL1, E2F5, FAM156A, STX7, LDLR, LARP1, GSTO1, TMTC2, DIPK2A, HMGCR, TXNIP, TOP1MT, CALML4, PLPPR4, SLC6A15, GPER1, G6PD, TM2D2, CDC14B, SRA1, CLN8, TMPO, MGAT2, NUDT11, SOCS2, RPUSD4, ARRB1, RCBTB1, ADORA1, SWAP70, TTLL12, PPP1R15A, NDE1, HCCS, ZNF451, GAS7, PAPPA, TRIM32, ABHD2, ABCB9, KIFBP, HSPH1, ZCCHC17, EPSTI1, GDF15, TSHZ1, MLX, CTC1, CDC34, AK5, RPP40, SNRPA1, TUBB3, ZNF219, TK1, FAM219B, FLII, SLC16A14, BCL2, NSFL1C, THRA, MAPK14, PANX2, BBS4, PIBF1, HMOX1, PNMA3, CERS2, ZNF789, SLC31A2, SAMD9, CPEB1, LAMA4, SLC10A7, KCTD10, PHYH, VAT1, UBR2, CXCL8, ANGPT1, SCN2A, PIGL, OLR1, TXNRD1, IL32, OSER1, COL13A1, OXCT2, ZBED1, RARRES2, SH3BP5L, MOV10, LOXL4, DDX39A, SACK1D, HEY1, MRPS5, MAP4K2, GNA13, CCDC28B, MMP3, ECHDC3, MRTFA, SEPHS1, ATXN10, CTNS, TMEM130, TAF9B, ZNF462, HOXB3, AURKB, FAXDC2, RABGGTA, FBXO7, PHKA1, COPS6, HSPA1A, NAMPT, OXA1L, GINS2, SSBP3, TIMMDC1, WDSUB1, C8orf34, CFAP20, RNF10, LURAP1L, KLHL9, GPATCH3, PPFIA1, PTGR1, RAD23A, H1-0, STX6, PGBD5, FMO4, TPM1, PNPLA6, GALNT16, ANKRD28, MAGED1, ZNF581, WDR19, CDKN2C, RPF2, HSD11B1, TPMT, EYA4, ATP1B3, CCDC112, DLG4, DVL2, POSTN, MASTL, USP36, MRPL36, KDSR, FAM89A, MX2, HMG20A, KDELR3, SYNJ2, CAV1, SETDB1, ACOX3, ZFPM1, DMAP1, CDH11, SYT1, ALAS1, HTRA2, LRWD1, CFH, BAG3, SLC67A1, TENT5B, EML4, SP110, LZTS1, CORO1B, UBE2D2, KAT8, CA11, MEF2A, TMEM26, CREB3L2, MACROD1, ZFP91, GOLPH3L, RHOJ, LPIN1, ADPRM, RHNO1, POLR3H, OSGIN2, TTLL4, TRIM4, CDO1, PARP6, COL1A1, BOD1, TRIM55, TRA2B, LRFN4, RBM4, IGF2BP3, NPTX1, CATSPER2, ZNF512, ZNF277, TSPAN9, CDCA3, NHLRC2, NUDT1, ZRANB1, POPDC1, ATIC, MEIS1, FBXO6, CIART, ITGA2, CCNE1, PUS1, ANXA2, LMAN2L, SNX30, MN1, LRRC58, SPATA7, MAPK7, TNS3, TRIP13, PHLDA1, EIF2A, FMO3, CEP43, HOMER3, UACA, NTF3, GLIPR2, TBC1D8B, NR1H2, PSMA2, ZNF319, USF2, NT5DC2, GPR68, KLHL17, SAMD4A, PORCN, RIT1, TRIM2, CYSTM1, ZNFX1, NPC1, TYSND1, PWWP2B, ACAT2, SULF1, CNOT6, PGM5, TMEM116, HEMK2, PIR, EHHADH, PRDM4, CAAP1, CAVIN3, SLC38A7, ABCA1, ATP2A2, CSRP1, CCNB2, SKP1, NIPSNAP3A, TCTA, NTN1, SNRNP25, MT2A, GRINA, PINX1, GNAI1, TUBB2B, FGF2, PPP1R18, NSMAF, CDC45, BABAM2, KATNAL2, EFHD2, C1orf21, CAMKMT, NBPF3, USP3, PITPNB, CTSL, SLC25A40, ARB2A, TTL, SHC4, FEN1, TBC1D8, SNX8, LIF, RNF214, FAM43A, DOCK11, DDX46, DAAM2, CYP27A1, ANXA11, VASN, ATP11C, ALOX5AP, ZNF524, VPS26C, CNKSR3, ZDHHC7, MANBA, COL4A5, TIMM21, AGTRAP, FAR1, SPNS1, KCNJ2, LXN, ADGRG1, OCIAD2, TMEM50A, RAB11FIP5, NR1D2, LETMD1, IL7R, BCL7C, PLPP2, SLC16A4, BCLAF1, SAR1A, EEPD1, PSMD9, ATP6V1F, RAB3IP, COL4A6, MIIP, CAVIN2, GSPT2, LYST, RFX5, PPTC7, PDS5A, GID4, GAS1, DDIAS, TMEM192, ITGB5, ZSCAN18, CDCP1, RENBP, NUSAP1, CDR2L, LMNB1, PPIL1, AMOT, COL11A1, GNPDA1, TRAF3IP2, OSBPL1A, SMAD6, HSPA12A, AURKA, LRRC75B, MB21D2, FBXO46, LIN7A, CDC50A, COA6, FASTKD4, NOB1, PJA1, MFHAS1, ETS2, NR2F2, DLL1, GLMP, P2RX4, PACS2, GET4, DPCD, IRAK2, INTS15, GNG2, BMP4, CLDN23, TUBB6, PCNA, PHF14, FASTKD2, H2BC21, XPO1, TFPI2, PRKCD, TMEM158, ARAP3, CCNA2, NR2C2AP, UTP18, NDN, JAG2, PAQR5, ARL1, HVCN1, PLPP3, BCAT1, ZNF74, KBTBD11, TPP1, ACACB, SHISAL1, ZFYVE19, SERPINB2, PODN, PLOD2, EGLN2, DPF3, KLHL3, SYNGR1, VPS45, FOXQ1, TESK2, PPARG, GPC4, DNAJC19, CYB5B, SH3BGRL, GINS3, TTC4, PDCD6IP, CRIP1, MYH10, TSLIG3A, TMEM150A, ADIPOR2, CITED4, TAX1BP3, PEPD, TIMM22, SPRY2, NOA1, TMEM134, ZNF746, CISD1, FBXL5, PALB2, EXOG, UQCC2, ASF1A, ARMCX2, VAMP1, APBA3, H1-10, FRS3, TOMM70, BAALC, HAGHL, FKTN, ALDOC, MARCKS, MAPK1, CCDC80, ARF4, PUS7, WHR1, MRPS24, UBE2T, MTHFD1L, WEE1, TP53INP2, MKNK2, MYO6, SHC2, UGP2, ESRRA, FBXO32, PDGFD, SLC25A5, TRO, ELOB, ENTREP3, CABLES1, BTF3L4, THG1L, VAC14, ZFAND2B, FAM50A, FBXO3, EXOC3, IFI44, GBF1, GMFB, PDIA5, CENPA, CEP20, CYCS, TOM1, BRI3, CILK1, UNC93B1, MRPS30, IRAK1, SEC24B, ABCC4, ARHGAP28, VPS8, LTBR, HPF1, PI4KB, KNSTRN, DENND4A, ACTA2, LPIN2, CLCN7, ZPR1, BCL9, RAPGEF6, BBS2, MT1X, PAPSS2, BID, RAPGEF1, HES4, RNGTT, SAP18, ST3GAL4, TIMM23, NTAN1, COPB2, THBS2, TMEM97, SLC7A2, DHCR7, ZC3H4, PARP9, STAT5A, CTNNBIP1, BLCAP, HS1BP3, HSPBAP1, S1PR3, SLC7A11, MCM3, SLC5A6, LDHA, LEMD2, ZRANB2, IGF2R, PPIC, WARS1, CENPM, ZNF250, TMOD1, IGFBP3, SAMD9L, ARHGAP19, AIFM2, RGS20, CHLSN, OLFML3, OSTF1, HNRNPC, SRC, SUGT1, HK2, INO80B, EVA1B, H4C14, BRPF3, DNAAF10, MCUB, HIBCH, NTAQ1, CLIP2, RAB3IL1, CABYR, SLC27A1, ACOX2, CMAS, ATP6V1A, ARMCX3, HEBP1, SLC8B1, ZCCHC14, SLC29A3, HERC5, ORAI1, PBK, TMBIM1, CCND2, B3GALT4, STC2, CHKA, SRXN1, GBP2, USE1, SMC6, ETV4, GSTM4, UBR5, BCAR3, SDHA, UBE2D3, DACT1, DUSP3, CSNK1E, TCF21, NGF, KIF20A, CHURC1, BAX, SLC3A2, TUBA1B, CCDC107, INPPL1, ANKRD16, GOLM1, C14orf93, SLC25A25, CEBPB, SCARA3, TAGLN3, HNRNPK, SON, SGF29, MTERF3, PLAAT3, SPATA6, SMO, STING1, MMP10, ECPAS, TMEM263, AMY1A, ATP6V0B, FLVCR2, GPAT4, RFNG, FLCN, GABARAPL1, SERTAD1, POP5, SLC26A6, ITSN1, HDAC6, APH1B, LRRC2, DNALI1, COPZ2, IFT172, STX3, CD9, HNRNPR, ARL4A, BCKDHB, TSEN54, CSTF2T, BIRC5, MOSMO, BCCIP, HNMT, MAP3K4, B3GLCT, SNX4, OSCP1, CYB5D2, ZNF207, PATL1, TBC1D16, HPS1, PABIR2, EIF4EBP3, PCBP4, PCDH7, MR1, TNFRSF6B, ZNF706, CSDC2, CKAP2, RHOT1, GAB2, UBE2N, GYG2, ADD3, MFF, C22orf15, GCLM, PER3, DCAF7, LARP1B, CRABP2, SLC25A28, MSC, GRAMD2B, LRRC49, AKR1B1, PLEKHM2, TVP23B, AKR1C2, RND3, IKBKE, IFIT1, GTF2IRD1, RBM14, BIN1, OXTR, VPS26B, ZWINT, FBXO5, EPB41L2, NAGPA, PSPH, BMP2, AKR1C4, GPNMB, TIGD5, VPS11, GK, TIMP3, MXI1, RIPK2, H2AC25, HSD11B1L, CLN3, BTBD6, PLAU, SH3D19, PSMB9, MGARP, PRELID3A, CLCN6, IER3, NCOA6, NTNG1, FBLN5, HERC6, CAMK2D, KIF11, RAD23B, PACSIN3, CCN4, NOL3, STK32B, MCOLN1, OGA, HLX, ZSWIM8, SLC25A12, TSLP, TAMM41, SRSF10, PCBP1, DNAJC30, CDCA8, TGIF1, HEXB, METRNL, REV3L, PEX5, ARL16, ZFP36, APCDD1, CD55, DUSP5, ATG5, RDH5, HNRNPH1, CXXC5, SOX15
Column: 1743-8977-9-1-S2.XLSX-Trebon_60-Symbol

Genes (11): PTGS2, BMP2, SMAD3, NKD2, CYP1B1, TBXAS1, MGST1, ID2, WNT2, CCND2, TJP1
Column: 1743-8977-9-1.nxml--Symbol
Caption: There were many other deregulated pathways detected in this study (Table **5**)  Sequences of primers used in quantitative RT-PCRCYP1B1MGST1NKD2BMP2SMAD3TBXAS1CCND2PTGS2TJP1WNT2ID2

Paper: PMC3275518 (part 2 of 2)
